Paper: PMC11903614
Gene lists read by software from the paper's tables and supplementary files (Rummagene). Names were converted to human gene symbols, whatever the organism studied; row order is not kept.

Column: 11033_2025_Article_10367.nxml--Target_gene
Genes (5): ASCL1 JAK1 JAK2 JAK3 TYK2

Column: 11033_2025_10367_MOESM1_ESM.docx-0-Target_gene
Genes (10): ACTB ASCL1 B2M DLL1 GAPDH JAK1 JAK2 JAK3 TBP TYK2

Column: 11033_2025_10367_MOESM3_ESM.xlsx-Sheet1-Pharmacological_inhibition_of_the_Janus_Kinases_enhances_ASCL1_protein_stability_and_transcriptional_activity
Genes (29): AURKA AURKB AXL BMP2K CDK1 CDK18 CHEK1 CIT DCLK1 LIMK1 LRRK2 LYN MAP3K19 MAP4K2 MAPK10 MAPK11 MAPK3 MELK MINK1 NEK2 NTRK2 NUAK1 PAK3 PKN3 PLK4 STK17B SYK TNIK WEE1

Column: 11033_2025_10367_MOESM4_ESM.xlsx-Targetable_Kinases_ChemGenie-Unnamed_2
Genes (366): AAK1 ABCB11 ABCG2 ABL1 ABL2 ACVR1 ACVRL1 ADAM10 ADGRL2 AHR AIMP2 AKT1 ALK ANPEP APH1A ARG2 AURKA AURKB AURKC AXL BCR BICC1 BLK BMP2K BMPR1B BMX BRAF BRD4 BRSK2 BTK CA1 CA2 CA7 CA9 CABIN1 CALU CAMK2D CAMK2G CAMK4 CAMKK1 CAMKK2 CAPN3 CASP3 CCNA1 CCNA2 CCNB1 CCNB2 CCNB3 CCND1 CCND3 CCNE1 CCNE2 CCNH CCNK CCNT1 CDC7 CDH2 CDK1 CDK11A CDK13 CDK16 CDK17 CDK18 CDK19 CDK2 CDK4 CDK5 CDK5R1 CDK6 CDK7 CDK8 CDK9 CDKL2 CDKL5 CDKN1A CHEK1 CHEK2 CHUK CILK1 CIT CLK1 CLK2 CLK4 CRK CRMP1 CROT CRYBG1 CSF1R CSK CSNK1A1 CSNK1D CSNK1E CYP19A1 CYP1A2 CYP2C19 CYP2C8 DAPK1 DAPK2 DAPK3 DCLK1 DCLK2 DCLK3 DDR1 DDR2 DHX16 DMPK DNLZ DUSP6 DYRK1A DYRK1B EGFR ELK3 EML4 EPHA1 EPHA2 EPHA3 EPHA4 EPHA5 EPHA7 EPHA8 EPHB1 EPHB2 EPHB4 EPHB6 ERBB2 ERBB3 ERBB4 ERG F9 FDPS FER FER1L6 FES FGFR1 FGFR2 FGFR3 FGFR4 FGR FLG FLNB FLT1 FLT3 FLT3LG FLT4 FRK FYN GAK GCGR GCK GSK3A GSK3B HASPIN HCK HDAC1 HIPK2 HIPK4 IGF1R IKBKB IL1B INSR INSRR IRAK1 IRAK3 IRAK4 ITK JAK1 JAK2 JAK3 KARS1 KCNA2 KCNH2 KCNK1 KDM1A KDR KIT KITLG LAMA2 LARP7 LCK LIMK1 LMNA LRRK2 LTK LYN MAK MAP2K1 MAP2K2 MAP2K4 MAP2K5 MAP3K1 MAP3K12 MAP3K14 MAP3K19 MAP3K2 MAP3K20 MAP3K3 MAP3K7 MAP3K8 MAP3K9 MAP4K1 MAP4K2 MAP4K3 MAP4K4 MAP4K5 MAPK1 MAPK10 MAPK11 MAPK12 MAPK13 MAPK14 MAPK3 MAPK7 MAPK8 MAPK9 MAPKAPK2 MAPKAPK3 MAPKAPK5 MAPT MARK1 MARK2 MARK3 MARK4 MAST1 MELK MERTK MET MINK1 MKNK2 MST1R MT1A MTF1 MUSK MYLK MYLK3 MYT1 NCSTN NEK4 NEURL1 NLK NPM1 NQO2 NTRK1 NTRK2 NTRK3 NUAK1 NUAK2 NUP214 OSR1 OXSR1 PAK3 PAK4 PAK5 PDE4B PDGFRA PDGFRB PDK1 PDPK1 PHKG1 PHKG2 PIK3CA PIK3CD PIK3R1 PIM1 PIM2 PKMYT1 PKN3 PLCG1 PLK1 PLK4 PRICKLE1 PRICKLE2 PRKAA1 PRKAA2 PRKACA PRKACB PRKACG PRKCA PRKCB PRKCD PRKCE PRKCG PRKCH PRKCI PRKCQ PRKD1 PRKD2 PRKD3 PRKG1 PRKG2 PRKX PSEN1 PSENEN PTK2 PTK2B PTK6 RAF1 RET RIPK2 RNMT ROCK1 ROCK2 ROS1 RPS6KA1 RPS6KA2 RPS6KA3 RPS6KA4 RPS6KA5 RPS6KA6 RPS6KB1 RPS6KB2 RYR1 SBK1 SIK1 SIK2 SLC47A1 SLK SRC SRPK1 STAT5A STAT5B STK10 STK16 STK17A STK17B STK24 STK26 STK3 STK32A STK32B STK33 STK35 SYK TAFAZZIN TAOK1 TAOK3 TAT TBK1 TDP1 TEK TENT4A TGFBR1 TIE1 TKT TNF TNIK TNK1 TNK2 TNS2 TSSK1B TSSK2 TTK TUBA1A TXK TXNRD1 TYK2 TYR TYRO3 ULK1 ULK2 ULK3 VEGFA WEE1 WEE2 WWTR1 YES1 ZHX2

Column: 11033_2025_10367_MOESM4_ESM.xlsx-Targetable_Kinases_ChemGenie-Unnamed_3
Genes (346): AAK1 ABCB11 ABCG2 ABL1 ABL2 ACVR1 ACVRL1 ADAM10 ADGRL2 AHR AIMP2 AKT1 ALK ANPEP APH1A AURKA AURKB AURKC AXL BCR BLK BMP2K BMPR1B BMX BRAF BRD4 BRSK2 BTK CA1 CA2 CA9 CABIN1 CAMK2D CAMK2G CAMK4 CAMKK1 CAMKK2 CAPN3 CASP3 CCNA1 CCNA2 CCNB2 CCNB3 CCND1 CCND3 CCNE1 CCNE2 CCNH CCNK CCNT1 CDC7 CDH2 CDK1 CDK11A CDK13 CDK16 CDK17 CDK18 CDK19 CDK2 CDK4 CDK5 CDK5R1 CDK7 CDK8 CDK9 CDKL2 CDKL5 CDKN1A CHEK1 CHEK2 CHUK CILK1 CIT CLK1 CLK2 CLK4 CRK CRMP1 CROT CRYBG1 CSF1R CSK CSNK1A1 CSNK1D CYP19A1 CYP1A2 CYP2C19 DAPK1 DAPK2 DAPK3 DCLK1 DCLK2 DCLK3 DDR1 DDR2 DMPK DNLZ DUSP6 DYRK1A DYRK1B EGFR ELK3 EML4 EPHA1 EPHA2 EPHA3 EPHA4 EPHA5 EPHA7 EPHA8 EPHB1 EPHB2 EPHB4 EPHB6 ERBB2 ERBB3 ERBB4 ERG F9 FDPS FER FES FGFR1 FGFR2 FGFR3 FGFR4 FGR FLG FLNB FLT1 FLT3 FLT3LG FLT4 FRK FYN GAK GCGR GCK GSK3A GSK3B HASPIN HCK HDAC1 HIPK2 HIPK4 IGF1R IKBKB IL1B INSR INSRR IRAK1 IRAK3 IRAK4 ITK JAK1 JAK2 JAK3 KARS1 KCNA2 KCNH2 KCNK1 KDM1A KDR KIT KITLG LARP7 LCK LIMK1 LMNA LRRK2 LTK LYN MAK MAP2K1 MAP2K2 MAP2K4 MAP2K5 MAP3K1 MAP3K12 MAP3K14 MAP3K19 MAP3K2 MAP3K20 MAP3K3 MAP3K7 MAP3K8 MAP3K9 MAP4K1 MAP4K2 MAP4K3 MAP4K4 MAP4K5 MAPK1 MAPK10 MAPK11 MAPK12 MAPK13 MAPK14 MAPK3 MAPK7 MAPK8 MAPK9 MAPKAPK2 MAPKAPK5 MAPT MARK1 MARK2 MARK3 MARK4 MAST1 MELK MERTK MET MINK1 MKNK2 MST1R MT1A MTF1 MUSK MYLK MYLK3 MYT1 NCSTN NEK4 NEURL1 NLK NPM1 NQO2 NTRK1 NTRK2 NTRK3 NUAK1 NUAK2 NUP214 OSR1 OXSR1 PAK3 PAK4 PAK5 PDE4B PDGFRA PDGFRB PDK1 PDPK1 PHKG1 PHKG2 PIK3CA PIK3CD PIK3R1 PIM1 PIM2 PKMYT1 PKN3 PLK1 PLK4 PRKAA1 PRKAA2 PRKACA PRKACG PRKCA PRKCB PRKCD PRKCE PRKCG PRKCH PRKCI PRKCQ PRKD1 PRKD2 PRKD3 PRKG1 PRKG2 PRKX PSEN1 PSENEN PTK2 PTK2B PTK6 RAF1 RET RIPK2 RNMT ROCK1 ROCK2 ROS1 RPS6KA1 RPS6KA2 RPS6KA3 RPS6KA4 RPS6KA5 RPS6KA6 RPS6KB1 RPS6KB2 RYR1 SBK1 SIK1 SIK2 SLC47A1 SLK SRC SRPK1 STAT5A STAT5B STK10 STK16 STK17A STK17B STK24 STK26 STK3 STK32A STK32B STK33 STK35 SYK TAFAZZIN TAOK1 TAOK3 TAT TBK1 TDP1 TEK TENT4A TGFBR1 TIE1 TKT TNF TNIK TNK1 TNK2 TSSK1B TSSK2 TTK TXK TYK2 TYRO3 ULK1 ULK2 ULK3 VEGFA WEE1 WEE2 WWTR1 YES1 ZHX2

Column: 11033_2025_10367_MOESM4_ESM.xlsx-medium_higher_SH-SY5Y_kinases-Gene_symbol
Genes (458): AAK1 ABL1 ABL2 ACVR1 ACVR1B ACVR2A ACVR2B ACVRL1 ADCK1 ADCK2 ADCK5 AKT1 AKT2 AKT3 ALK ALPK1 ALPK3 ARAF ATM ATR AURKA AURKB AURKC AXL BCKDK BMP2K BMPR1A BMPR1B BMPR2 BMX BRAF BRSK1 BRSK2 BUB1 BUB1B CAMK1 CAMK1D CAMK2B CAMK2D CAMK2G CAMK4 CAMKK1 CAMKK2 CAMKV CASK CDC42BPA CDC42BPB CDC42BPG CDC7 CDK1 CDK10 CDK11A CDK11B CDK12 CDK13 CDK14 CDK16 CDK17 CDK18 CDK19 CDK2 CDK20 CDK3 CDK4 CDK5 CDK6 CDK7 CDK8 CDK9 CDKL1 CDKL2 CDKL3 CDKL4 CDKL5 CHEK1 CHEK2 CHUK CILK1 CIT CLK1 CLK2 CLK3 CLK4 COQ8A COQ8B CSK CSNK1A1 CSNK1D CSNK1E CSNK1G1 CSNK1G2 CSNK1G3 CSNK2A1 CSNK2A2 CSNK2A3 DAPK1 DAPK2 DAPK3 DCLK1 DCLK2 DCLK3 DDR1 DDR2 DMPK DSTYK DYRK1A DYRK1B DYRK2 DYRK3 DYRK4 EEF2K EGFR EIF2AK1 EIF2AK2 EIF2AK3 EIF2AK4 EPHA10 EPHA2 EPHA3 EPHA4 EPHA6 EPHA8 EPHB1 EPHB2 EPHB3 EPHB4 EPHB6 ERBB2 ERBB3 ERBB4 ERN1 FASTK FER FES FGFR1 FGFR2 FGFR3 FGFR4 FLT1 FLT4 FRK FYN GAK GRK1 GRK2 GRK3 GRK4 GRK5 GRK6 GSK3A GSK3B HASPIN HIPK1 HIPK2 HIPK3 HUNK IGF1R IKBKB IKBKE ILK INSR INSRR IRAK1 IRAK2 IRAK4 JAK1 JAK2 JAK3 KALRN KDR KIT KSR1 KSR2 LATS1 LATS2 LIMK1 LIMK2 LMTK1 LMTK2 LMTK3 LRRK1 LRRK2 LTK LYN MAK MAP2K1 MAP2K2 MAP2K3 MAP2K4 MAP2K5 MAP2K6 MAP2K7 MAP3K1 MAP3K10 MAP3K11 MAP3K12 MAP3K13 MAP3K14 MAP3K15 MAP3K2 MAP3K20 MAP3K21 MAP3K3 MAP3K4 MAP3K5 MAP3K6 MAP3K7 MAP3K8 MAP3K9 MAP4K1 MAP4K2 MAP4K3 MAP4K4 MAP4K5 MAPK1 MAPK10 MAPK11 MAPK12 MAPK13 MAPK14 MAPK15 MAPK3 MAPK4 MAPK6 MAPK7 MAPK8 MAPK9 MAPKAPK2 MAPKAPK3 MAPKAPK5 MARK1 MARK2 MARK3 MARK4 MAST1 MAST2 MAST3 MAST4 MASTL MELK MERTK MET MINK1 MKNK1 MKNK2 MLKL MOK MST1R MTOR MYLK MYLK2 MYLK3 MYLK4 MYO3B NEK1 NEK10 NEK11 NEK2 NEK3 NEK4 NEK5 NEK6 NEK7 NEK8 NEK9 NIM1K NLK NPR1 NPR2 NRBP1 NRBP2 NRK NTRK1 NTRK2 NUAK1 NUAK2 OBSCN OXSR1 PAK1 PAK2 PAK3 PAK4 PAK5 PAK6 PAN3 PASK PBK PDGFRA PDGFRB PDIK1L PDK1 PDK2 PDK3 PDK4 PDPK1 PEAK1 PHKG1 PHKG2 PIK3C2A PIK3CA PIK3CB PIK3CD PIK3R4 PIM1 PIM2 PIM3 PINK1 PKDCC PKMYT1 PKN1 PKN2 PKN3 PLK1 PLK2 PLK3 PLK4 PNCK POMK PRAG1 PRKAA1 PRKAA2 PRKACA PRKACB PRKCA PRKCD PRKCE PRKCG PRKCH PRKCI PRKCQ PRKCZ PRKD1 PRKD2 PRKD3 PRKDC PRKG1 PRKX PRP4K PSKH1 PTK2 PTK2B PTK6 PTK7 PXK RAF1 RET RIOK1 RIOK2 RIOK3 RIPK1 RIPK2 RIPK4 RNASEL ROCK1 ROCK2 ROR1 ROR2 RPS6KA1 RPS6KA2 RPS6KA3 RPS6KA4 RPS6KA5 RPS6KA6 RPS6KB1 RPS6KB2 RPS6KC1 RPS6KL1 RSKR RYK SBK1 SBK2 SCYL1 SCYL2 SCYL3 SGK1 SGK2 SGK3 SIK2 SIK3 SLK SMG1 SNRK SPEG SRC SRPK1 SRPK2 SRPK3 STK10 STK11 STK16 STK17A STK17B STK24 STK25 STK26 STK3 STK31 STK32A STK32C STK33 STK35 STK36 STK38 STK38L STK39 STK4 STK40 STKLD1 STRADA STRADB SYK TAOK1 TAOK2 TAOK3 TBCK TBK1 TEC TESK1 TESK2 TEX14 TGFBR1 TGFBR2 TLK1 TLK2 TNIK TNK1 TNK2 TP53RK TRIB1 TRIB2 TRIB3 TRIO TRPM7 TSSK1B TSSK3 TSSK4 TSSK6 TTBK1 TTBK2 TTK TTN TXK TYK2 TYRO3 UHMK1 ULK1 ULK2 ULK3 ULK4 VRK1 VRK3 WEE1 WEE2 WNK1 WNK2 WNK3 WNK4 YES1

Column: 11033_2025_10367_MOESM4_ESM.xlsx-Targetable_Kinases-Gene_symbol
Genes (368): AAK1 ABCB11 ABCG2 ABL1 ABL2 ACVR1 ACVRL1 ADAM10 ADGRL2 AHR AIMP2 AKT1 ALK ANPEP APH1A ARG2 AURKA AURKB AURKC AXL BCR BICC1 BLK BMP2K BMPR1B BMX BRAF BRD4 BRSK2 BTK CA1 CA2 CA7 CA9 CABIN1 CALU CAMK2D CAMK2G CAMK4 CAMKK1 CAMKK2 CAPN3 CASP3 CCNA1 CCNA2 CCNB1 CCNB2 CCNB3 CCND1 CCND3 CCNE1 CCNE2 CCNH CCNK CCNT1 CDC7 CDH2 CDK1 CDK11A CDK13 CDK16 CDK17 CDK18 CDK19 CDK2 CDK4 CDK5 CDK5R1 CDK6 CDK7 CDK8 CDK9 CDKL2 CDKL5 CDKN1A CHEK1 CHEK2 CHUK CILK1 CIT CLK1 CLK2 CLK4 CRK CRMP1 CROT CRYBG1 CSF1R CSK CSNK1A1 CSNK1D CSNK1E CYP19A1 CYP1A2 CYP2C19 CYP2C8 DAPK1 DAPK2 DAPK3 DCLK1 DCLK2 DCLK3 DDR1 DDR2 DHX16 DMPK DNLZ DUSP6 DYRK1A DYRK1B EGFR ELK3 EML4 EPHA1 EPHA2 EPHA3 EPHA4 EPHA5 EPHA7 EPHA8 EPHB1 EPHB2 EPHB4 EPHB6 ERBB2 ERBB3 ERBB4 ERG F9 FDPS FER FER1L6 FES FGFR1 FGFR2 FGFR3 FGFR4 FGR FLG FLNB FLT1 FLT3 FLT3LG FLT4 FRK FXN FYN GAK GCGR GCK GSK3A GSK3B HASPIN HCK HDAC1 HIPK2 HIPK4 IGF1R IKBKB IL1B INSR INSRR IRAK1 IRAK3 IRAK4 ITK JAK1 JAK2 JAK3 KARS1 KCNA2 KCNH2 KCNK1 KDM1A KDR KIT KITLG LAMA2 LARP7 LCK LIMK1 LMNA LRRK2 LTK LYN MAK MAP2K1 MAP2K2 MAP2K4 MAP2K5 MAP3K1 MAP3K12 MAP3K14 MAP3K19 MAP3K2 MAP3K20 MAP3K3 MAP3K7 MAP3K8 MAP3K9 MAP4K1 MAP4K2 MAP4K3 MAP4K4 MAP4K5 MAPK1 MAPK10 MAPK11 MAPK12 MAPK13 MAPK14 MAPK3 MAPK7 MAPK8 MAPK9 MAPKAPK2 MAPKAPK3 MAPKAPK5 MAPT MARK1 MARK2 MARK3 MARK4 MAST1 MELK MERTK MET MINK1 MKNK2 MST1R MT1A MTF1 MUSK MYLK MYLK3 MYT1 NCSTN NEK4 NEURL1 NLK NPM1 NQO2 NTRK1 NTRK2 NTRK3 NUAK1 NUAK2 NUP214 OSR1 OXSR1 PAK3 PAK4 PAK5 PDE4B PDGFRA PDGFRB PDK1 PDPK1 PHKG1 PHKG2 PIK3CA PIK3CD PIK3R1 PIM1 PIM2 PKMYT1 PKN3 PLCG1 PLK1 PLK4 PRICKLE1 PRICKLE2 PRKAA1 PRKAA2 PRKACA PRKACB PRKACG PRKCA PRKCB PRKCD PRKCE PRKCG PRKCH PRKCI PRKCQ PRKD1 PRKD2 PRKD3 PRKG1 PRKG2 PRKX PSEN1 PSENEN PTK2 PTK2B PTK6 RAF1 RET RIPK2 RNMT ROCK1 ROCK2 ROS1 RPS6KA1 RPS6KA2 RPS6KA3 RPS6KA4 RPS6KA5 RPS6KA6 RPS6KB1 RPS6KB2 RYR1 SBK1 SIK1 SIK2 SLC25A20 SLC47A1 SLK SRC SRPK1 STAT5A STAT5B STK10 STK16 STK17A STK17B STK24 STK26 STK3 STK32A STK32B STK33 STK35 SYK TAFAZZIN TAOK1 TAOK3 TAT TBK1 TDP1 TEK TENT4A TGFBR1 TIE1 TKT TNF TNIK TNK1 TNK2 TNS2 TSSK1B TSSK2 TTK TUBA1A TXK TXNRD1 TYK2 TYR TYRO3 ULK1 ULK2 ULK3 VEGFA WEE1 WEE2 WWTR1 YES1 ZHX2

Column: 11033_2025_10367_MOESM4_ESM.xlsx-Tractable_kinases-Gene_symbol
Genes (238): AAK1 ABL1 ABL2 ACVR1 ACVRL1 AKT1 ALK AURKA AURKB AURKC AXL BMP2K BMPR1B BMX BRAF BRSK2 CAMK2D CAMK2G CAMK4 CAMKK1 CAMKK2 CDC7 CDK1 CDK11A CDK13 CDK16 CDK17 CDK18 CDK19 CDK2 CDK4 CDK5 CDK6 CDK7 CDK8 CDK9 CDKL2 CDKL5 CHEK1 CHEK2 CHUK CILK1 CIT CLK1 CLK2 CLK4 CSK CSNK1A1 CSNK1D CSNK1E DAPK1 DAPK2 DAPK3 DCLK1 DCLK2 DCLK3 DDR1 DDR2 DMPK DYRK1A DYRK1B EGFR EPHA2 EPHA3 EPHA4 EPHA8 EPHB1 EPHB2 EPHB4 EPHB6 ERBB2 ERBB3 ERBB4 FER FES FGFR1 FGFR2 FGFR3 FGFR4 FLT1 FLT4 FRK FYN GAK GSK3A GSK3B HASPIN HIPK2 IGF1R IKBKB INSR INSRR IRAK1 IRAK4 JAK1 JAK2 JAK3 KDR KIT LIMK1 LRRK2 LTK LYN MAK MAP2K1 MAP2K2 MAP2K4 MAP2K5 MAP3K1 MAP3K12 MAP3K14 MAP3K2 MAP3K20 MAP3K3 MAP3K7 MAP3K8 MAP3K9 MAP4K1 MAP4K2 MAP4K3 MAP4K4 MAP4K5 MAPK1 MAPK10 MAPK11 MAPK12 MAPK13 MAPK14 MAPK3 MAPK7 MAPK8 MAPK9 MAPKAPK2 MAPKAPK3 MAPKAPK5 MARK1 MARK2 MARK3 MARK4 MAST1 MELK MERTK MET MINK1 MKNK2 MST1R MYLK MYLK3 NEK4 NLK NTRK1 NTRK2 NUAK1 NUAK2 OXSR1 PAK3 PAK4 PAK5 PDGFRA PDGFRB PDK1 PDPK1 PHKG1 PHKG2 PIK3CA PIK3CD PIM1 PIM2 PKMYT1 PKN3 PLK1 PLK4 PRKAA1 PRKAA2 PRKACA PRKACB PRKCA PRKCD PRKCE PRKCG PRKCH PRKCI PRKCQ PRKD1 PRKD2 PRKD3 PRKG1 PRKX PTK2 PTK2B PTK6 RAF1 RET RIPK2 ROCK1 ROCK2 RPS6KA1 RPS6KA2 RPS6KA3 RPS6KA4 RPS6KA5 RPS6KA6 RPS6KB1 RPS6KB2 SBK1 SIK2 SLK SRC SRPK1 STK10 STK16 STK17A STK17B STK24 STK26 STK3 STK32A STK33 STK35 SYK TAOK1 TAOK3 TBK1 TGFBR1 TNIK TNK1 TNK2 TSSK1B TTK TXK TYK2 TYRO3 ULK1 ULK2 ULK3 WEE1 WEE2 YES1
